Gene lists read by software from the paper's tables and supplementary files (Rummagene). Names were converted to human gene symbols, whatever the organism studied; row order is not kept.

Genes (5): HSP90AA1 APOL1 BAX KEAP1 CHMP4B
Column: mmc2.xlsx-Sheet1-FDX1
Caption: Multimedia component 2

Genes (5): CASP1 ARNT HMGB1 NQO1 IL18
Column: mmc2.xlsx-Sheet1-DLD
Caption: Multimedia component 2

Genes (5): HSPB1 CASP9 HMGN1 ARSA CASP3
Column: mmc2.xlsx-Sheet1-DLAT
Caption: Multimedia component 2

Genes (5): BCL2 RPL8 ARSB CASP4 NLRP6
Column: mmc2.xlsx-Sheet1-LIAS
Caption: Multimedia component 2

Genes (5): CASP5 AKR1C1 BAX ATF4 HSPA4
Column: mmc2.xlsx-Sheet1-GLS
Caption: Multimedia component 2

Genes (5): TREM1 AKR1C2 CHMP4C ATF6 CHMP2A
Column: mmc2.xlsx-Sheet1-LIPT1
Caption: Multimedia component 2

Genes (5): PANX1 IL1A CHMP2B ATG10 AKR1C3
Column: mmc2.xlsx-Sheet1-MTF1
Caption: Multimedia component 2

Genes (5): CHMP3 GPX4 AIFM2 ATG12 PPIA
Column: mmc2.xlsx-Sheet1-PDHA1
Caption: Multimedia component 2

Genes (5): ATG16L1 CHMP4A NLRP7 NOX1 AGER
Column: mmc2.xlsx-Sheet1-PDHB
Caption: Multimedia component 2

Genes (5): AIM2 ATG16L2 CASP1 CISD1 CHMP4B
Column: mmc2.xlsx-Sheet1-Unnamed_11
Caption: Multimedia component 2

Genes (5): ATG2A CHMP4C CHMP6 GSS TLR7
Column: mmc2.xlsx-Sheet1-Unnamed_12
Caption: Multimedia component 2

Genes (5): IL1B P2RX7 PGD ATG2B CHMP6
Column: mmc2.xlsx-Sheet1-Unnamed_13
Caption: Multimedia component 2

Genes (5): CHMP7 CD44 GSDMA ATG3 TLR3
Column: mmc2.xlsx-Sheet1-Unnamed_14
Caption: Multimedia component 2

Genes (5): CYCS NOD1 NLRP3 HSBP1 ATG4A
Column: mmc2.xlsx-Sheet1-Unnamed_15
Caption: Multimedia component 2

Genes (5): ATG4B CASP3 ELANE SLC1A5 CLEC4E
Column: mmc2.xlsx-Sheet1-Unnamed_16
Caption: Multimedia component 2

Genes (5): CHMP7 ATG4C GSDMD FPR2 ABCC1
Column: mmc2.xlsx-Sheet1-Unnamed_17
Caption: Multimedia component 2

Genes (5): NFS1 GSDME IRF1 ATG4D IL1A
Column: mmc2.xlsx-Sheet1-Unnamed_18
Caption: Multimedia component 2

Genes (5): TLR9 GZMB ATG5 ZEB1 GSDMB
Column: mmc2.xlsx-Sheet1-Unnamed_19
Caption: Multimedia component 2

Genes (5): G6PD ATG7 HMGB1 NOD2 CASR
Column: mmc2.xlsx-Sheet1-Unnamed_20
Caption: Multimedia component 2

Genes (5): ATG9A IL18 CASP4 FANCD2 ROCK1
Column: mmc2.xlsx-Sheet1-Unnamed_21
Caption: Multimedia component 2

Genes (5): IL1A CS CYCS ATG9B IL33
Column: mmc2.xlsx-Sheet1-Unnamed_22
Caption: Multimedia component 2

Genes (5): RIGI ATIC ACACA IRF2 IL1B
Column: mmc2.xlsx-Sheet1-Unnamed_23
Caption: Multimedia component 2

Genes (5): BAG1 GSDMC IRF1 ACSL3 IFIH1
Column: mmc2.xlsx-Sheet1-Unnamed_24
Caption: Multimedia component 2

Genes (5): SLC7A11 CLEC7A BAG3 IRF2 PJVK
Column: mmc2.xlsx-Sheet1-Unnamed_25
Caption: Multimedia component 2

Genes (5): TP53 TLR2 CARS1 CASP5 BAK1
Column: mmc2.xlsx-Sheet1-Unnamed_26
Caption: Multimedia component 2

Genes (5): FTH1 TP63 ELANE BAX TLR4
Column: mmc2.xlsx-Sheet1-Unnamed_27
Caption: Multimedia component 2

Genes (5): TP53 TFRC FPR1 AIM2 BCL2
Column: mmc2.xlsx-Sheet1-Unnamed_28
Caption: Multimedia component 2

Paper: PMC10730757
